Paper: PMC11802383
Source: Rummagene, which extracts columns of genes from supplementary tables. Genes are given as human symbols even where the study used another organism, and not in the table's order.

Column: mmc1.docx-0-Genes
Genes (19): ALDOB, ANPEP, APOC3, GYS2, KLF4, MMP13, MMP7, MMP9, MYC, NANOG, PCK2, SNAI1, SOX2, TBX3, TTR, TWIST1, WNT10A, WNT5A, WNT7B
